Paper: PMC13750537
Source: Rummagene, which extracts columns of genes from supplementary tables. Genes are given as human symbols even where the study used another organism, and not in the table's order.

Column: pone.0361466.s004.xlsx-S2-Gene_symbol; pone.0361466.s009.xlsx-S7a_selection_frequency-Gene_symbol; pone.0361466.s009.xlsx-S7b_per-fold_detail-Gene
Genes (39): APOBEC3B, AURKA, BATF3, BUB1B, CCNB1, CCNB2, CDC20, CDKN3, CENPM, CENPU, CORO7, CRTAC1, CSHL1, DLGAP5, ECM1, EZH2, FN1, FOXM1, FZD8, GNA15, GPD1L, HMMR, ITGA10, KIF20A, MELK, MYBPH, MYOZ2, NABP1, NUSAP1, PBK, PIMREG, PRC1, PTX3, RPRD2, RRM2, SRPX2, STIL, TYMS, UBE2C
